Paper: PMC12451089
Source: Rummagene, which extracts columns of genes from supplementary tables. Genes are given as human symbols even where the study used another organism, and not in the table's order.

Column: db250067.nxml-Table_1-Gene_symbol; db250067.nxml-Table_2-Gene_symbol; db250067.nxml-Table_3-Gene_symbol; db250067_supp.pdf-15-Unnamed_0
Genes (27): SDK2, SELL, CCK, AGR2, LTA, CD48, LAG3, IDO1, KLRB1, CFC1, PDCD1, PRSS27, FGF19, CXCL10, NCR1, CXCL11, LGALS9, GCG, CCL19, FCRL6, CXCL9, CRTAM, FASLG, TCN1, CD5, TIGIT, REG1B

Column: db250067_supp.pdf-0-Gene
Genes (5): CXCL9, LAG3, CD5, TIGIT, PDCD1

Column: db250067_supp.pdf-2-Target_proteins
Genes (12): SELL, PRSS27, CD5, CXCL11, REG1B, NCR1, PDCD1, LTA, TIGIT, TCN1, AGR2, FCRL6

Column: db250067_supp.pdf-5-Target_proteins
Genes (15): FGF19, REG1B, PDCD1, AGR2, CCL19, CD5, TCN1, PRSS27, KLRB1, CFC1, CXCL10, CXCL9, LAG3, NCR1, SELL

Column: db250067_supp.pdf-6-Target_proteins
Genes (14): CCK, PDCD1, SELL, CCL19, PRSS27, KLRB1, FASLG, CRTAM, LGALS9, FCRL6, LTA, TCN1, AGR2, CD48

Column: db250067_supp.pdf-7-Target_proteins
Genes (15): CD5, CXCL10, PDCD1, PRSS27, IDO1, REG1B, LAG3, LGALS9, FGF19, NCR1, CXCL11, CXCL9, TCN1, FASLG, CCK

Column: db250067_supp.pdf-10-Target_proteins
Genes (17): FCRL6, KLRB1, CFC1, CD48, PRSS27, IDO1, CCL19, CCK, NCR1, LGALS9, TCN1, FASLG, LAG3, SELL, GCG, TIGIT, LTA

Column: db250067_supp.pdf-11-Target_proteins
Genes (16): CFC1, IDO1, CXCL9, FASLG, GCG, PDCD1, FGF19, CXCL11, AGR2, LTA, REG1B, NCR1, LGALS9, TCN1, KLRB1, CD5

Column: db250067_supp.pdf-12-Target_proteins
Genes (14): SELL, PDCD1, CXCL10, TCN1, NCR1, PRSS27, FASLG, SDK2, LTA, GCG, FGF19, KLRB1, CD5, FCRL6
